Source: Rummagene, which extracts columns of genes from supplementary tables. Genes are given as human symbols even where the study used another organism, and not in the table's order.

Genes (7): HDAC1, CBFB, RUNX1, DNMT1, RUNX1T1, EP300, SIN3A
Column: 41467_2019_Article_12735.nxml--Gene_symbol
Caption: We initially identified TAF**1**  Mass spectrometry analysis of proteins associated with TAF1RUNX1T1CBFBSIN3AHDAC1EP300DNMT1RUNX1

Paper: PMC6820555
